Source: Rummagene, which extracts columns of genes from supplementary tables. Genes are given as human symbols even where the study used another organism, and not in the table's order.

Genes (21): ASPN ATR BCL2 CDH17 CDKN1B CTCF EGFR GATA3 GRB7 KMT2C MCC MLH1 NCOA3 NRAS PTH PTPRD RB1 RPS4Y1 SRC TBX3 TP53
Column: sj-docx-1-tam-10.1177_17588359241248329.docx-0-AZGP1

Genes (21): AKT1 AKT2 ANKRD11 ATM CCND1 CHGA CTTN EP300 ERBB3 FGF3 FOXA1 HRAS KMT2A MDM2 MED12 PCP4 PEG3 PGR PIK3CA S100A8 TFAP2C
Column: sj-docx-1-tam-10.1177_17588359241248329.docx-0-KRT19

Genes (19): APC ARID1A ARID2 C7 CHI3L1 CREBBP ERBB2 FABP1 FGF4 GATA3 IGF1R KMT2D MET NOTCH2 NOTCH4 PHB1 PTPRF SCGB2A2 TGFA
Column: sj-docx-1-tam-10.1177_17588359241248329.docx-0-RPS11

Genes (20): AGR2 APC COL18A1 ERBB3 ESR1 FGFR1 FLT4 IGF1R KIT KRT15 MYC NF1 PLG RB1 SF3B1 SPINK1 TET1 THRA TSPAN8 ZFHX3
Column: sj-docx-1-tam-10.1177_17588359241248329.docx-0-SFRP1

Genes (21): ACP3 ATM CBFB CDH1 CTSD ESR1 FGFR2 IGFBP7 KMT2B KRAS KRT14 MAP3K1 NF2 NSD1 PIGR PLAT RUNX1 SNCG SOS1 STAG2 TSG101
Column: sj-docx-1-tam-10.1177_17588359241248329.docx-0-EPCAM

Genes (20): ARID1B CCND1 CEACAM5 DCC GH1 GRIN2A KRT13 LGALS4 MEN1 MGA MSH2 MYCL NCOR1 NME1 NPY1R PRL PTEN ROS1 SPEN TERT
Column: sj-docx-1-tam-10.1177_17588359241248329.docx-0-TACSTD2

Genes (19): APC CBFB CDH1 CDKN1B CREBBP EP300 MAP3K1 MED12 MEN1 MGA NF1 PIK3R1 PTEN RB1 SOS1 SPEN STAG2 TERT TP53
Column: sj-docx-1-tam-10.1177_17588359241248329.docx-1-gene

Genes (17): ANKRD11 APC ARID1A BRCA2 CDH1 CDKN1B EP300 ESR1 GRIN2A KMT2B MAP3K1 NF1 NOTCH2 SOS1 SPEN TERT ZFHX3
Column: sj-docx-1-tam-10.1177_17588359241248329.docx-1-gene_1

Genes (17): AKT1 ARID2 ATM ATR CTCF ERBB2 ERBB3 FAT1 FLT4 GATA3 IGF1R KMT2A KMT2C NOTCH4 PIK3CA PIK3CG RUNX1
Column: sj-docx-1-tam-10.1177_17588359241248329.docx-1-frequency_1

Genes (17): ATM ATR CBFB CREBBP FAT1 FLT4 KMT2A KMT2C MED12 MEN1 MGA NOTCH4 PIK3CA PIK3R1 PTEN RB1 STAG2
Column: sj-docx-1-tam-10.1177_17588359241248329.docx-1-TP53

Paper: PMC11127577
